Source: Rummagene, which extracts columns of genes from supplementary tables. Genes are given as human symbols even where the study used another organism, and not in the table's order.

Genes (64): ACTB, ACTN4, AGRN, ALDOA, APP, BASP1, CALM3, CALR, CCN1, CCN2, CCN3, CDH5, CHI3L1, CLU, COTL1, DPYSL2, ECM1, FBLN1, FBLN5, FLNB, FN1, FSTL1, GDF6, GLUD1, GLUL, GRN, H1-4, HSPG2, IGFBP3, IGFBP7, KRT1, LAMA1, LAMA4, LAMB1, LAMC1, LDHB, LMNA, LTBP2, MAP4, MDK, MMP2, MSN, MYL6, NID2, P4HB, PDIA3, PDLIM5, PECAM1, PFN1, PGM2, PKM, PSAP, RPS27A, SH3BGRL3, SPARC, SPARCL1, TALDO1, THBS1, TPM3, TUBA1B, TXN, VIM, YWHAG, YWHAZ
Column: mmc2.xlsx-New_Table-Unnamed_2; mmc2.xlsx-Supplemental_Table_no_Bovine-Unnamed_2
Caption: Multimedia component 2

Paper: PMC8459397
